Paper: PMC5271410
Gene lists read by software from the paper's tables and supplementary files (Rummagene). Names were converted to human gene symbols, whatever the organism studied; row order is not kept.

Column: ppat.1006166.s001.xlsx-Pulse_chase-Unnamed_0
Caption: by 8 fold on viral replication forks after a 20 min pulse. See also **S1 Table**  Raw SpC and NSAF Data Used for Proteomic Analyses.(XLSX)  Click here for additional data file
Genes (289): ACIN1 ACTL6A ADNP AHNAK ALYREF ANXA6 APOBEC3C ASCC3 BAZ1B BCLAF1 BRD4 CAPRIN1 CAPZA1 CBX3 CBX5 CCAR2 CDC42 CDC5L CDK9 CEBPB CENPV CFAP20 CFL2 CHAF1B CHD1 CHD2 CHD3 CHD4 CHTOP CKAP5 CNOT1 CPSF1 CPSF2 CPSF3 CRTAP CSNK2A1 CSNK2B CTBP1 CTBP2 CTCF CTNNBL1 CUL4B DBP DDX23 DDX46 DEK DHX15 DOCK7 EHD2 EHMT1 EHMT2 EIF2S2 EIF3I EIF4G1 EIF6 EP400 ERCC3 ERH ESYT1 EZR FAM120A FBLN1 G3BP1 G3BP2 GLUD1 GNAI3 GNB1 GREM1 GTF2H4 GTF3C1 GTF3C3 GTF3C4 H1-0 H1-1 H2AX H2AZ1 HDAC1 HDAC2 HEATR1 HIRA HNRNPDL HNRNPF IFI16 IMPDH2 INO80 INTS1 INTS10 INTS11 INTS2 INTS3 INTS4 INTS5 INTS6 INTS7 INTS8 INTS9 KARS1 KDELR3 KDM1A KPNA1 LEMD2 LIG3 MACROH2A2 MAP1A MAP1B MAP4 MAP4K4 MDN1 MED1 MED12 MED13 MED14 MED15 MED16 MED17 MED18 MED20 MED23 MED24 MED25 MED27 MED30 MED4 MED6 MED8 MGST3 MLH1 MRE11 MSH2 MSH3 MSH6 MTA1 MTA2 MYBBP1A MYH14 MYO5A NAT10 NCBP1 NEXN NFIC NFIX NIPBL NOP56 NOP58 NUMA1 PARP1 PCNA PCOLCE PDS5A PDS5B PELP1 PLOD3 PNKP PNN POLDIP3 POLR2A POLR2B POLR2C PPIA PPIH PPP1CA PPP1CC PPP2R1A PRP4K PRPF3 PRPF31 PRPF40A PRPF6 PTDSS1 PUF60 PYCR2 RAD21 RAD50 RBBP4 RBBP5 RBM14 RBM25 RBM39 RBM8A RBPJ RDX RFC1 RFC2 RFC3 RFC4 RFC5 RPA1 RPL5 RPLP1 RSL1D1 RUVBL1 RUVBL2 S100A10 S100A16 SAFB SIN3A SLC25A11 SMARCA1 SMARCA2 SMARCA4 SMARCA5 SMARCC1 SMARCC2 SMC1A SMC3 SMC5 SMCHD1 SMU1 SNRNP70 SNRPE SNU13 SPATS2L SRP14 SRPRA SRPRB SRRM2 SRRT SRSF1 SRSF3 SRSF7 SRSF9 SSRP1 STAG1 STAG2 STAU1 STT3A STT3B SUPT16H SUPT5H SUPT6H SURF4 SYMPK TAF4 TAF5 TAF6 TAF9B TAGLN TBL1XR1 TBP TECR TEX10 TFAM TFCP2 THOC1 THOC2 THOC3 THOC5 THOC6 THOC7 THRAP3 TLK1 TLK2 TM9SF3 TMPO TOP1 TOP2A TOP2B TRA2B TRIM28 TRIP12 TRPV2 TRRAP TSLIG3A TUBA1A TUBA1B TUBB U2AF1 U2SURP UBP1 UBTF USP39 VIRMA WDR18 WDR33 WDR43 WDR5 WDR82 WIZ XRCC1 XRCC5 XRCC6 YBX1 YWHAB YWHAH ZBTB7A ZEB1 ZFR ZNF326 ZNF384
